Paper: PMC3925390
Source: Rummagene, which extracts columns of genes from supplementary tables. Genes are given as human symbols even where the study used another organism, and not in the table's order.

Column: supp_dst035_dst035supp_table6.xls-Table_S6-Unnamed_1
Caption: Supplementary Data
Genes (59): AKT1, AKT2, AKT3, CD79A, CISH, CXCL8, IL16, IL18, IL34, IRAK1, IRAK2, IRAK3, IRAK4, IRF1, IRF3, JAK2, LBP, LITAF, LTBR, MAPK11, MAPK12, MAPK13, MAPK14, MAPK15, MAPK6, MAPK7, MAPK8, MAPK9, MIF, NLRC3, NLRC5, NLRP1, NLRX1, NOD1, PRRG1, PRRG2, RIGI, STAT1, STAT2, STAT3, STAT4, TBK1, TICAM1, TIRAP, TLR1, TLR2, TLR3, TLR4, TLR6, TLR7, TLR8, TRAF1, TRAF2, TRAF3, TRAF4, TRAF6, TRAF7, TRAM1, TRAM2
